Gene lists read by software from the paper's tables and supplementary files (Rummagene). Names were converted to human gene symbols, whatever the organism studied; row order is not kept.

Genes (4): SLC29A1, AGA, MPG, GLS
Column: pone.0193790.s015.xlsx-Sheet1-Unnamed_9
Caption: a p-value less than 0.01, few transcripts revealed differentially employed TISs in their 5’UTR (**S7 Table**)  Transcripts with differential use of TIS in absence and presence of tunicamycin.Peak intensity ratio between TIS peaks in stressed cells were compared to untreated cells for specific transcripts. At a p-value less than 0.01 few transcripts revealed differentially employed TISs in their 5’UTR Coverage: cumulative reads of the peak. Statistics: two way ANOVA between triplicate samples of both conditions.(XLSX)  Click here for additional data file

Paper: PMC5892948
